Paper: PMC5770777
Source: Rummagene, which extracts columns of genes from supplementary tables. Genes are given as human symbols even where the study used another organism, and not in the table's order.

Column: ACEL-17-na-s002.xlsx-Suppl_Tab6-Unnamed_2
Caption: 2 of 0.002–0.15. Table 2 provides results for the top 25 miRNAs, and Table **S1**  Table S1 Differentially expressed miRNAs in relation to chronological age at Bonferroni. Table S2 Differentially expressed miRNAs in relation to chronological age in the FH. Table S3 Differentially expressed miRNAs in relation to chronological age in the FHS Th. Table S4 miRNA age prediction formula. Table S5 Gene ontology results. Table S6 Coexpressed miRNAs and mRNAs in each GO category. Table S7 Associations of miRNA Δage with prevalent CHD, diabetes, hypertension, and cardiometabolic traits, adjusting for mRNA Δage  Click here for additional data file
Genes (130): RPL28, HNRNPH3, DHX15, RCL1, CTSC, KLF6, EEF2, RPS29, TRAT1, ADAM17, KIF13B, INPP5D, ZRANB2, RPL11, SRRM1, CXCL16, EIF3E, TARBP1, MS4A1, EIF4B, BCL11A, CD3E, CSTF3, MRPS33, CST7, HLA-B, THOC1, EIF2S3, RPL18, HNRNPA0, LSM2, HNRNPD, CFH, LUC7L3, NOP58, EIF3G, DMXL2, GZMA, IMP3, BRIX1, EIF4G3, ATXN1, ILF2, EOMES, KYNU, ICOS, RPS23, HNRNPDL, GIMAP5, RNMT, UBA52, FASLG, CCR7, CD3D, BPI, P2RX7, TAP1, CCL5, U2AF1L4, SNRPF, RPS20, LAT, PPWD1, HNRNPH1, LTB, LARS1, CTSW, ZEB1, BMS1, EXOSC8, F2R, RPL35, AKIRIN2, DPP4, RPL30, SPON2, EPRS1, RPS6, MPHOSPH10, HLA-E, EIF4EBP2, SNU13, RAB27A, TGFBR3, APOBEC3G, TUT4, FCMR, LILRB1, TCF3, CD79A, WDR12, MIF, EIF3L, CD27, TCF7, EIF3H, TNFSF13B, CR2, ITGAL, EIF3D, IRF1, RPL22, MRPS9, PNN, ELF4, ETS1, EEF1B2, HNRNPM, THBS1, YTHDC1, DDX1, FBL, TSEN2, ADAR, ENTPD1, EXOSC2, CLEC4E, TRA2B, IL1R2, CYBB, IARS1, IFNG, RPL8, RPP21, MTRF1, FLT3LG, CD28, TNFRSF17, SLAMF7, RPS16
